Paper: PMC13686643
Source: Rummagene, which extracts columns of genes from supplementary tables. Genes are given as human symbols even where the study used another organism, and not in the table's order.

Column: res-139-e329035-s001.pdf-2-Protein
Genes (6): CASQ2, HRC, HSP90B1, HSPA5, PLN, TRDN

Column: res-139-e329035-s001.pdf-3-Unnamed_0
Genes (6): ATF4, ATP2A2, CANX, CAPN1, CAST, MAP1LC3A
